Paper: PMC6885709
Source: Rummagene, which extracts columns of genes from supplementary tables. Genes are given as human symbols even where the study used another organism, and not in the table's order.

Column: 155612_0_supp_388436_pxb8wt.xlsx-Table_S1-Unnamed_3; 155612_0_supp_388436_pxb8wt.xlsx-Table_S1-Unnamed_4
Caption: Supplementary Tables
Genes (14): APOA5 APOM APOD APOA4 APOC1 APOC4 APOL1 LPA APOE APOA1 CLU APOA2 APOF APOB

Column: zjw2433.nxml--Gene; zjw2433.nxml--Ensembl_ID
Caption: a novel bottom-up LC-SRM/MS assay with SIS PrESTs as SIS for 13 human apolipoproteins (**Table I**)  Apolipoproteins quantified in this study and their SIS PrEST standards. apoB SIS PrESTs measured combined concentrations of apoB-100 and apoB-48. SIS PrEST standards marked with * were evaluated but not used as quantifiers in patient samplesENSG00000198670ENSG00000118137ENSG00000158874ENSG00000110244ENSG00000084674ENSG00000130208ENSG00000267467ENSG00000189058ENSG00000130203ENSG00000175336ENSG00000120885ENSG00000100342ENSG00000204444
Genes (13): APOM APOA2 APOL1 APOD APOA4 APOC1 LPA APOB CLU APOE APOF APOC4 APOA1
